Paper: PMC9950567
Gene lists read by software from the paper's tables and supplementary files (Rummagene). Names were converted to human gene symbols, whatever the organism studied; row order is not kept.

Column: Table6.xlsx-Sheet1-Supplemental_Table_6_The_statistics_of_124_differentially-expressed_genes_comparing_between_AiPSC-CM_and_ViPSC-CM
Caption: Click here for additional data file
Genes (120): A2M, ACTG2, AHNAK, APLNR, ARID5A, ATRNL1, BIN1, BRINP3, C11orf21, CACNA1H, CAMK2B, CASQ2, CCDC80, CDC20, CDH5, CEL, CEMIP, CLDN1, CLSTN2, COBL, COL21A1, COL23A1, COL8A1, CREB5, DAB1, DCN, DNAJC5G, DRD1, DSC3, DTX4, EGFL7, EGR1, ENG, EPHA4, ERBB3, ESCO2, ESPL1, ESRP1, FAM110C, FAM20A, FGF18, FGF5, FOXC1, FREM2, FZD7, GABRB2, GABRE, GDF15, GNG11, GRK5, GSDMB, HAPLN1, HECW2, HSPA1A, IGF2, IL17D, ISL1, ITGA8, JAK2, KCNK3, KCNQ5, KCNV1, KCTD12, KDR, KIF14, KRT19, LGALS3, LOXL4, LPL, MAMDC2, MYH11, NFIX, NMRK2, NPR3, NR2F2, NR4A1, NTN1, NTN4, OLFML3, PAPPA2, PEG10, PLAT, PLEKHA4, PLEKHG1, PLEKHG5, PMEL, PPL, PRKCA, PRRX1, RAB3A, ROBO2, RRM2, RSPO3, SACK1D, SEC14L5, SERPINI1, SLC27A3, SLC45A2, SLC6A2, SLC6A6, SORCS2, SPOCK1, SPON1, ST6GALNAC5, TCAP, TENM3, TENM4, TFPI, TFPI2, TM4SF1, TNC, TNFRSF19, TNS2, TOP2A, TRIM9, TROAP, VAT1L, VSTM2L, VWC2, ZFP3
